Paper: PMC9334530
Source: Rummagene, which extracts columns of genes from supplementary tables. Genes are given as human symbols even where the study used another organism, and not in the table's order.

Column: Data_Sheet_1.docx-1-Gene_Symbol
Caption: A detailed methods section, including Supplementary **Tables S1, S2**  Click here for additional data file
Genes (463): PSEN1 GJA5 PITX2 RBM20 NRAS BTK THBD SCO2 ITGB4 ESR1 OPA1 MEN1 LEPR KCNJ11 VCL SCNN1B GAPDH ITGAM POMT1 HTR2A CST3 SCNN1A MT-CO1 DLD HSPB1 CCL5 COQ2 FLNC CYP1B1 HCN4 LTA AR NODAL HADHB CYP11B2 CD46 MYC ELANE PIK3CA FASLG TBX20 HSP90AA1 SLC22A5 IFT140 TTR IGFBP3 DMD CACNA1A HADHA NPPA HGF PMM2 APOB NKX2-1 CDK8 ACADVL CCR5 MMP3 GNAQ CYP17A1 SOS1 ANXA5 HIF1A ADA EP300 SCN10A TPM1 CDH2 PLN FLNA KRAS BMPR2 CDKN1C NPY LDLR MFN2 XDH ALMS1 CALCA PRL TNFRSF1A SMARCB1 NDUFS2 PDGFRB SST MYPN ACTC1 SMC1A VEGFA ADCY10 MYH6 SMARCA4 BMPR1A TNNT2 DRD2 TLR4 PIK3C2A AGT ABL1 SERPINE1 FKRP COL1A2 KNG1 GBA1 NEXN BAG3 SOD1 PPARG PLAT CTLA4 CYP2D6 IL2 SERPINA3 BMP2 DNMT3A SGCD RB1 TNFSF11 GNB3 IGF2 TTN F2 MT-ND6 APC EDN1 PON1 SERPINA1 GATA5 BRAF HNF4A RET GSTM1 MT-CYB TCAP MMACHC ACTN2 MYL3 WWOX CTNNB1 POMC ZMPSTE24 MECP2 HMOX1 LMNA POMT2 PARP1 LPL PNPLA2 GHRL IFIH1 CDKN2A KIT NR3C2 ATP2A2 COL4A5 FKTN CASP8 SELE IL4 EGFR BCL2 TRDN MTRR TSFM TP63 APOA1 ACTB NDUFB11 JAK2 FCGR2A ACE FOS STAT3 PKHD1 DES COL3A1 CRP MVK ERCC4 HAND1 TGFB1 LPA FGA DAG1 MT-ND5 IFNA1 FGFR3 JUP NFKBIA CYP11A1 FGFR1 GLA NF1 FLT1 VDR EDNRA MPO PTPN11 PTCH1 MYH7 LDB3 CSRP3 MME SLC25A4 EDNRB TGFBR2 TIMP1 ICAM1 SNCA MT-ATP6 LBR CCND1 MT-ND2 SELENON GNAS DNAH8 NPPB HRAS CSF2 SCN5A CFH MMP2 NBAS FXN ELN DSP CAT RYR1 CEP85L ATM DSC2 CPT2 CCN2 ECE1 BGLAP ATRX LTBP4 HAND2 TGFBR1 RRM2B ADM FAS TPM2 SQSTM1 MEF2A BDNF IL13 VCAM1 NKX2-5 GH1 MT-ND3 DLL1 GLI3 TBX5 SCARB2 IL17A CAPN3 POLG MMP1 MT-CO3 SHH PTEN IL6 CACNA2D2 ADAMTS13 CALR ALB IL18 KCNMA1 ABCC8 HAMP CYCS PRDM16 HFE F5 UMOD GALT KDR PSAP MAPK1 IGF1R BMP6 EYA4 MYD88 COL4A1 MYL2 CD40LG TPM3 CD34 IGF1 CSF1R NOS2 FGF2 CASP3 AGTR1 CLCNKB SLC6A4 ERBB2 TEK KCNE2 COL1A1 CRYAB TLR2 ACE2 KCNJ2 DTNA TMEM43 PLEC GATA4 ABCB1 LEP KCNH2 DYSF B2M SDHD RETN APOE PKP2 MDM2 LAMA2 SRC IL2RA TNF NLRP3 LAMP2 RAF1 NDUFS4 BMP4 TGFB2 TGFB3 GPT CDKN1A CACNA1S MT-ND4 TWNK NFKB1 MEF2C TF BRCA1 JUN F7 ADIPOQ HP KCNQ1 ENG CD4 ALDH2 F3 RYR2 TNFRSF11B FABP3 POMGNT1 NR3C1 FBN1 GATA6 MT-CO2 SERPINC1 FLT3 AVP HLA-DQB1 TAFAZZIN IL10 ADORA2A PSEN2 GLB1 FN1 INS HLA-DRB1 GATA3 NDUFAF2 IFNG KCNE1 PKD2 PPARA MEFV ANKRD1 NOS3 NPC1 HLA-DQA1 LGALS3 PECAM1 FGF8 ABCC9 LCN2 ADRB1 HNRNPA2B1 GMPPB KCNJ5 SLC17A5 ANK2 GJA1 EMD FANCI LOX EPO SCN2A MTOR VWF CSF3 PPARGC1A TRMU SELP TH MAPT ADRB2 IL1B EDN3 ABCB11 CXCL8 POLG2 REN MYBPC3 CD40 RBP4 SMPD1 FOXP3 MT-ND1 IL1RN CXCR4 CFTR NOTCH1 MAPK14 CAV3 TET2 CYP2C19 SOD2 GAA CACNA1C ITGB3 IL1A IL2RB MTHFR TP53 BRCA2 PRKAG2 MTM1 HMGCR PCSK9 PPP1CB AKT1 FGF23 SDHA CD36 LIG4 DSG2 LRRC56 CCL2 ENPP1 NAGLU MB H2AC18 CXCL12 CREBBP G6PD ACTA1 CASR DBH TNNI3 MYOT MMP9 FGFR2 GSR SPP1

Column: Data_Sheet_1.docx-2-Gene_Symbol
Caption: A detailed methods section, including Supplementary **Tables S1, S2**  Click here for additional data file
Genes (44): PDZK1 APOE KCNQ1 GPT SLC37A4 ALB HLA-B LRP2 PPARG IL10 ALDH2 SLC22A11 CRP ALDH16A1 APOA1 SARS2 SEC61A1 UMOD XDH MUC1 GAA GGT1 HNF1B ADRB3 SLC17A3 SLC2A9 TNF ESR1 GPATCH8 APOC3 NLRP3 CARMIL1 PRPS1 LEP INS SLC22A12 SLC17A1 MTHFR GCKR PFKM REN G6PC1 ABCG2 HPRT1
